Paper: PMC8744679 (part 2 of 2)
Source: Rummagene, which extracts columns of genes from supplementary tables. Genes are given as human symbols even where the study used another organism, and not in the table's order.

Column: supp_gr.275437.121_Supplementary_Table_3.xlsx-Hubs_of_affected-network-Gene
Caption: Supplemental Material
Genes (123): PAK1 PIK3R2 MAX SMAD4 PGR PPP2R1A VHL DICER1 SRC PTPRC GLI1 PTEN AR ITK RIT1 XRCC6 PIK3R1 NEDD4 BCL2L11 BCL2 CASP8 SQSTM1 CDH1 TNS2 NFE2L2 PSMC3IP SMAD2 PTPN12 TNS3 CDKN2A BRCA1 DNMT3A SETD2 KEAP1 BRAF SHC1 CDK4 FGFR1 CHEK2 SMAD3 RB1 ERBB3 SPOP SMURF2 PTPRG UBC PIK3R3 RXRA EEF1A1 UBE2D3 THRSP BEX1 FGFR3 HDAC1 ERBB4 STK11 RAF1 FGFR2 AKT1 VAV1 ABL2 FBXW7 MAPK1 ELOC STAT1 IRF4 CDK1 EZH2 PTPRJ H3C1 BCL6 ACVR1 PPP6C NCOA6 RAC1 ERCC2 NOTCH1 SHC3 PLK1 ARHGEF7 MET CARD11 PTPRO MAP2K4 PLCG2 TGFBR1 MYOD1 ESR1 RELA HRAS RASA1 MAP2K1 NCK2 SH2B3 CTNNB1 BCAS3 HSP90AB1 GSK3B PIAS1 FN1 RHOA PRKCI EGFR NRAS KIT STAT3 CRK IL24 SERPINB5 CREBBP JUN EP300 ERBB2 CCND1 FOXO1 PDPK1 KAT2B GTF2I XPO1 GRB2 TP53 STUB1 KRAS

Column: supp_gr.275437.121_Supplementary_Table_1.xlsx-Cancer_hotspots-Gene
Caption: Supplemental Material
Genes (378): TP53 LRP1 RIPPLY2 DICER1 TCF3 KMT2D PIK3CD DTD2 NRAS CEP63 ARID2 PSG4 MYC TMEM200C LCE1A PCDHA10 CDK12 CYP2C8 MAPK7 TBX3 CRLF2 KIF26B EPHB1 ESR1 CYP7B1 HOOK2 TRIM65 ACSBG2 MYO9A RAC1 TRUB1 ZNF516 CASP8 ARAF AKT3 SMAD4 PPP2R1A CD79B SMAD2 SUZ12 NOTCH1 NOTCH2 MICA RHOA XPO1 POLE POM121 ADGRL4 KRAS ERCC2 BCL6 CFAP44 NFE2L2 CANT1 NOL4 RPTOR FOXL2 LAMC1 TSC22D2 BNC2 PAK5 PCED1B KIT RIT1 STK11 TGFBR2 MEF2A TET1 PREX2 TNFRSF14 JAK1 NF1 MARCHF10 THSD7B CCT8 CLEC14A KLF4 CARD11 PIK3R1 MTOR FRMD4B MAGEC1 ANKRD11 PPP4R2 KLF5 TROAP PUM3 CHST12 APOBR PTEN IL7R IDH2 TUBGCP4 EPHA7 DHRS4 PRDM14 BRD4 ARL16 PTN ZBTB7A MYT1L PIK3CA NFIC TOP2B WHR1 INMT CDH1 NHS THRA DNMT3B ATP6V1B2 VPS37B MAP3K1 GATA3 TRAF7 ASF1B ZHX3 H3C2 RIMS1 NPAS1 PASD1 CRNKL1 BCL2L12 SNRPD3 PRKCI SF3B1 EIF1AX CRB1 DNAH9 ERRFI1 CCND3 INPPL1 ELOC LRP5 H3C10 IGF1R HNF1A FGFR2 TGFBRAP1 EHMT1 CIC KEAP1 ACP6 PANK3 ACADS PPP6C SYT13 PTPN11 RSBN1L ATM GPRIN2 SDHA PLCB3 RAF1 CEP89 ALK TP63 SPTA1 TPSD1 KAT8 SETD2 IRF4 FGFR3 BCL10 PIK3CB PCSK5 RET CREBBP SDHAF2 CBL PROCR LSM14A PGR PIM1 TGFBR1 BRAF SMARCA4 KCNJ12 SOCS1 SSBP3 SWI5 TCF20 JUN TACC3 NSD1 RXRA GATA2 C3orf70 ABTB3 B2M NSD2 EGFR AR H3C3 CNOT9 CTLA4 FAT1 CELSR1 PAX5 RBM39 RTKN2 MAX NCOA3 MEF2B MAP2K1 ANKZF1 SMARCD1 EBF2 RINT1 PACS2 KMT2C PDGFRA CFAP90 PMS2 ERBB4 DDX28 MAGI2 PNLIPRP3 EP300 PRSS27 KNSTRN RHEB SOS1 IDH1 AXL LCE1F MST1 RBM10 ARHGAP28 MYO18B BRCA2 BCL2 FGFR4 RPS6KA4 CDK4 ARIH1 MAGOH DNMT3A FOXP1 TMEM147 C6 STAG2 KCNJ8 CBFB APC EPAS1 S100A8 IKZF1 SPOP FH FGFR1 PCBP1 FLT3 AKT1 ABCC10 MYCN GNAS SPRED1 PIK3R2 ARID3A STAT3 VHL EZH2 METTL14 CIZ1 XPO6 BCL2L11 CHD3 DNMT1 ZNF623 GLI1 FRMD6 FUBP1 UCHL1 CYP4A11 RB1 HRAS UBXN11 GNA11 RRAS2 RUNX1 AMPD1 WDR73 MYD88 PCMTD1 PLK2 NAP1L3 CTNNB1 RELCH FBXW7 CDKN1B MAP2K2 UBE2D3 INTS12 BCOR SLC4A11 RAD50 OBP2B CDKN1A TPTE2 SEMA4B SOX17 MAP2K4 MED12 LYN RAD52 U2AF1 CDKN2A CR1 RNF43 GTF2I HGF PTPRT ETV6 KDR ERBB3 KCNQ5 NCR1 ARID1A PTPRS ERBB2 SLC27A5 PTPRD RARA ACVR1 CSPG5 PODXL MYO18A MAPK1 RPL10L SRSF2 OXA1L RAD51C PDHA1 CFAP20 SMO CUL3 EYA4 SMAD3 PDPK1 S100A3 RICTOR COBL NUP93 IRS2 MYOD1 FOXA1 SHROOM1 ZNF649 SLC16A13 TMEM131 SMARCB1 TENT5D PBRM1 TCF7L2 DIS3 H3-3A CHEK2 CCND1 MED28 FOXO1 HSD11B1 NT5C3A TBX2 SHB GNAQ KDM6A ASXL2 H1-2 OVGP1 SESN2 AHI1 FZD10 ARID1B CYSLTR2 EIF4A2 MET CTCF

Column: supp_gr.275437.121_Supplementary_Table_1.xlsx-Non-recurrent_variants-Gene
Caption: Supplemental Material
Genes (377): TRIM65 BCOR PPP2R1A NFIC EIF1AX S100A3 MAX HOOK2 PLCB3 SETD2 ARHGAP28 PCMTD1 CCND1 IGF1R CREBBP PANK3 RINT1 CR1 DNMT3B PIK3R1 NPAS1 S100A8 NCR1 TUBGCP4 SPOP THRA SLC4A11 PPP6C ESR1 WHR1 RRAS2 EHMT1 SMO PASD1 PTEN STK11 LAMC1 ACSBG2 TP63 ERRFI1 TPSD1 CD79B MAP2K2 CRB1 TP53 OXA1L LRP5 PTPRS RBM39 ATM SLC16A13 CFAP44 PTN MAPK1 PDPK1 MYC DTD2 DDX28 ACVR1 SMAD4 GTF2I BCL6 SMARCB1 TCF3 SOS1 RAD51C CBL AKT3 POLE JAK1 LYN TCF20 PBRM1 KLF5 PROCR EBF2 DNMT3A IDH2 ERCC2 HGF EZH2 ARL16 ETV6 KCNJ12 TCF7L2 KLF4 SUZ12 KDM6A KDR ZNF649 RHEB BCL2L12 SMAD2 XPO1 MST1 ELOC ZNF623 TENT5D TRAF7 PAK5 RELCH PRKCI SPTA1 SPRED1 FGFR2 PUM3 CDH1 VHL PIK3CB RET SF3B1 JUN CELSR1 CARD11 RUNX1 TBX2 MYO9A UBXN11 MAGOH PTPRT ARAF PRSS27 CSPG5 RIPPLY2 RXRA OBP2B MTOR CTLA4 MED12 THSD7B LSM14A PIK3CA INPPL1 KCNQ5 MYD88 PDHA1 PIK3CD EYA4 CASP8 RSBN1L TPTE2 XPO6 FGFR3 ALK UBE2D3 KRAS MYOD1 CEP89 ARIH1 PMS2 BNC2 B2M METTL14 TGFBR2 AR FRMD4B CYP2C8 CYP7B1 SWI5 NSD2 GNAQ NOTCH1 SHB FOXP1 GPRIN2 HRAS MYCN PIK3R2 RBM10 MAGI2 H3C3 CHD3 CIC MAP3K1 RNF43 MAGEC1 ACADS EPHB1 NT5C3A CDKN1B NFE2L2 CDKN2A TROAP NUP93 RTKN2 CFAP20 SSBP3 SMAD3 NRAS RIMS1 KIT SYT13 FOXL2 GNA11 C6 MET EP300 TMEM200C SEMA4B NOL4 PLK2 ASXL2 ERBB2 RB1 OVGP1 RHOA CDK12 MAP2K4 FBXW7 KEAP1 PCDHA10 MEF2B SNRPD3 COBL NOTCH2 MYO18A GNAS KNSTRN DIS3 FH PRDM14 DHRS4 HNF1A TNFRSF14 LRP1 VPS37B EIF4A2 NF1 ANKZF1 CRNKL1 FUBP1 ERBB3 NHS NAP1L3 CDK4 MYT1L ASF1B TET1 PCBP1 H1-2 PNLIPRP3 CIZ1 APOBR CEP63 TACC3 RAF1 MEF2A CDKN1A PCSK5 CANT1 NCOA3 INTS12 ARID1A CRLF2 RPL10L AXL ABTB3 ZHX3 PPP4R2 CCND3 PACS2 H3C2 ADGRL4 ZBTB7A CFAP90 GATA2 RPS6KA4 CHEK2 RIT1 BRD4 ARID2 KMT2C BRAF ABCC10 DNAH9 SESN2 CTCF KCNJ8 IL7R POM121 MAP2K1 RPTOR SRSF2 TGFBR1 ACP6 TSC22D2 MED28 TGFBRAP1 C3orf70 RAC1 IKZF1 IRS2 UCHL1 FOXO1 PTPN11 SLC27A5 HSD11B1 PODXL GLI1 PTPRD CCT8 KIF26B MAPK7 EPAS1 PDGFRA PGR FGFR4 STAG2 ANKRD11 AMPD1 EPHA7 KAT8 SMARCD1 RAD50 IRF4 PIM1 DICER1 SDHA TBX3 PREX2 ATP6V1B2 INMT APC DNMT1 RAD52 AHI1 CUL3 SDHAF2 SMARCA4 RARA TMEM131 CHST12 FAT1 FOXA1 CTNNB1 SHROOM1 GATA3 NSD1 ZNF516 SOCS1 TMEM147 MYO18B BCL10 PAX5 ARID3A BCL2 BRCA2 LCE1F AKT1 FRMD6 FZD10 H3-3A CYSLTR2 FLT3 CNOT9 EGFR TRUB1 KMT2D ERBB4 WDR73 CYP4A11 SOX17 STAT3 PSG4 PCED1B BCL2L11 H3C10 FGFR1 TOP2B LCE1A ARID1B CBFB RICTOR CLEC14A U2AF1 IDH1 MICA

Column: supp_gr.275437.121_Supplemental_Table_4_JD_edit.xlsx-Cancer-type-specific_hotspots-Gene; supp_gr.275437.121_Supplemental_Table_4_JD_edit.xlsx-Hotspot_frequencies-Gene
Caption: Supplemental Material
Genes (195): MYOD1 FGFR4 IDH1 PIK3CA NCOA3 ERCC2 KRAS KNSTRN STAG2 PAK5 CCND3 RHOA SOS1 CYSLTR2 MAP3K1 ESR1 ARID2 ERBB4 IDH2 BCL2 PIK3CB IRS2 STK11 ERRFI1 CDK12 DNMT3A FOXO1 TET1 SMARCB1 PDGFRA SUZ12 MYD88 AKT1 RNF43 TBX3 RRAS2 POLE SESN2 CREBBP TRAF7 PIK3CD PDPK1 MED12 PGR CTLA4 ACVR1 HNF1A ETV6 SMAD2 INPPL1 NUP93 ERBB3 RAD52 GATA2 ATM CCND1 TCF3 TGFBR1 MYCN CD79B GNA11 EP300 IRF4 TCF7L2 NRAS DNMT3B DIS3 PIM1 CBFB BCL6 ELOC PRDM14 NSD1 FOXL2 ARID1B HRAS TP63 TGFBR2 IGF1R MAP2K1 BCL10 STAT3 FH PTPRD RET MEF2B GNAQ DNMT1 CUL3 FGFR3 ARID1A EIF1AX FGFR2 PBRM1 RAD50 GATA3 PIK3R2 PRKCI ASXL2 VHL FBXW7 AR FUBP1 FOXA1 PTPN11 RAC1 BRAF MTOR JUN GNAS SF3B1 SPRED1 EPHA7 CDH1 CARD11 ALK NSD2 MAP2K4 FLT3 IL7R B2M APC NFE2L2 SMAD4 U2AF1 SDHA BRD4 SRSF2 MAPK1 SOX17 LYN KDM6A H3C3 PLK2 HGF SMARCA4 BCOR RAF1 KEAP1 SOCS1 KIT RUNX1 EGFR PPP2R1A AXL SMAD3 WHR1 MET MAX CTCF NF1 DICER1 CDKN2A ANKRD11 ARAF NOTCH1 JAK1 KMT2D KDR EZH2 H1-2 RHEB FOXP1 XPO1 PMS2 PTPRT NOTCH2 PAX5 PTEN GTF2I PREX2 MYC TNFRSF14 GLI1 BRCA2 FGFR1 PPP4R2 SPOP EPHB1 SMO CDKN1A TP53 CIC CDK4 PIK3R1 CTNNB1 RXRA KLF4 H3C2 IKZF1 RAD51C EPAS1 ERBB2 H3-3A PPP6C

Column: supp_gr.275437.121_Supplemental_Table_4_JD_edit.xlsx-Comm_cancer_types_btw_hotspots-Gene
Caption: Supplemental Material
Genes (26): PTPN11 KEAP1 FBXW7 EGFR ERCC2 CTNNB1 ERBB2 H3C2 PIK3R1 FOXA1 TP53 FGFR3 PTEN CDKN2A RHOA PIK3CA STK11 BRAF ERBB3 NFE2L2 KIT HRAS VHL CDK4 MET GNAQ

Column: supp_gr.275437.121_Supplementary_Table_5.xlsx-Network-prioritized_hotspots-Gene
Caption: Supplemental Material
Genes (33): SMAD2 PAX5 PTEN NRAS CDK4 ERBB3 SMAD3 STK11 PRKCI BCL6 KRAS CDH1 TP53 EGFR ESR1 PIK3R1 ERBB2 AR XPO1 MET STAT3 ELOC RHOA NFE2L2 HRAS SMAD4 BRAF CDKN2A CTNNB1 FOXA1 PIK3CA KEAP1 MAX

Column: supp_gr.275437.121_Supplementary_Table_5.xlsx-Known_SNV_biomarkers-Gene
Caption: Supplemental Material
Genes (19): PDGFRA NTRK3 NTRK1 FGFR3 KRAS IDH2 ESR1 ABL1 BRAF ROS1 PIK3CA ERBB2 ALK EGFR KIT RET IDH1 NRAS SMO
